Paper: PMC11196297
Gene lists read by software from the paper's tables and supplementary files (Rummagene). Names were converted to human gene symbols, whatever the organism studied; row order is not kept.

Column: 40265_2024_Article_2043.nxml-Table_2-Target
Genes (5): CLEC4C, IFNAR1, IRAK4, JAK1, TYK2
